Source: Rummagene, which extracts columns of genes from supplementary tables. Genes are given as human symbols even where the study used another organism, and not in the table's order.

Genes (6): C6 C3 C2 C7 C4A C5
Column: 12863_2020_901_MOESM7_ESM.xls-Table_S7-Unnamed_2
Caption: to the differences in the expression of the DEGs among the three waterlogging-resistant varieties (BN60**7**)  Additional file 7: Table S7. Cluster analysis of the DEGs

Paper: PMC7456028
